Gene lists read by software from the paper's tables and supplementary files (Rummagene). Names were converted to human gene symbols, whatever the organism studied; row order is not kept.

Genes (84): ACE, ADAM10, ALCAM, ANPEP, ATP1B3, BCAM, BMPR1A, BSG, BST1, C5AR1, CD109, CD14, CD151, CD248, CD274, CD276, CD302, CD40, CD44, CD46, CD47, CD55, CD58, CD59, CD63, CD68, CD81, CD82, CD9, CD99, CDCP1, CDH2, ENTPD1, ERBB2, F3, FAS, FGFR1, GGT1, GYPC, ICAM1, IFNGR1, IGF1R, IGF2R, IGSF8, IL17RA, IL6ST, ITGA1, ITGA5, ITGA6, ITGAV, ITGB1, ITGB3, JAG1, LAMP1, LAMP2, LEPR, LRP1, MCAM, MME, MRC2, NCAM1, NECTIN2, NECTIN3, NRP1, NT5E, PDCD1LG2, PLAUR, PLXNC1, PRNP, PTPRJ, PVR, SDC2, SEMA7A, SLC44A1, TFRC, THBD, THY1, TLR2, TNFRSF10A, TNFRSF10B, TNFRSF10D, TNFRSF12A, TNFRSF1A, VCAM1
Column: pone.0159824.s017.docx-0-CD
Caption: the proteins present in this set of samples fractionated by SDS-PAGE (S6 Fig and **S3**)  CD-marker proteins identified.(DOCX)  Click here for additional data file

Genes (2114): A1BG, AAAS, AAK1, AATF, ABCA1, ABCA6, ABCA8, ABCB6, ABCC3, ABCC4, ABCD1, ABCD2, ABCD3, ABCE1, ABCF1, ABCF2, ABCF3, ABI1, ACAA1, ACACA, ACACB, ACAD9, ACADM, ACAP2, ACAT1, ACBD3, ACE, ACLY, ACOT2, ACOT7, ACOT8, ACOT9, ACOX1, ACOX2, ACSF3, ACSL1, ACSL3, ACSL4, ACTA1, ACTC1, ACTG1, ACTN1, ACTN2, ACTN3, ACTN4, ACVR1, ADAM9, ADAR, ADCK2, ADCY3, ADCY7, ADCY9, ADD1, ADGRL2, ADH5, ADH7, ADK, ADO, ADPGK, ADRB2, ADRM1, AEBP1, AFAP1, AFG1L, AGL, AGO2, AGPS, AHCTF1, AHCY, AHR, AHSA1, AHSG, AIDA, AIFM1, AIFM2, AIMP1, AIMP2, AJAP1, AKAP9, ALCAM, ALDH18A1, ALDH2, ALDOA, ALDOC, ALG1, ALG11, ALG2, ALG5, ALYREF, AMBP, AMPD2, ANKH, ANKRD45, ANLN, ANO10, ANO6, ANXA1, ANXA11, ANXA2, ANXA4, ANXA5, ANXA6, ANXA7, AP1B1, AP1G1, AP1M1, AP1S1, AP2A1, AP2A2, AP2B1, AP2M1, AP2S1, AP3B1, AP3D1, AP3M1, AP3S1, APEH, APEX1, APH1A, APH1B, API5, APMAP, APOA2, APOB, APOBEC3H, APOD, APOE, APOH, APOL2, ARAP1, ARCN1, ARF1, ARF4, ARF5, ARF6, ARFGEF1, ARFGEF2, ARHGAP35, ARHGEF28, ARL1, ARL2, ARL3, ARL6IP5, ARL8A, ARL8B, ARMC1, ARMC9, ARPC2, ARPC3, ARPC4, ARPC5, ARSA, ASAP1, ASAP2, ASB8, ASCC2, ASNS, ASPH, ASPM, ATAD1, ATG3, ATG7, ATG9A, ATM, ATP5ME, ATP5MG, ATP5MK, ATP5PD, ATP5PO, ATP6AP2, ATP6V0A1, ATP6V0C, ATP6V1D, ATP6V1F, ATP9A, ATR, ATRN, ATXN10, ATXN2, AUP1, AXL, AZGP1, B3GALT4, B9D1, BABAM2, BAG2, BAG3, BAG5, BAG6, BANF1, BARD1, BASP1, BAX, BAZ1B, BAZ2B, BCAM, BCAP29, BCAP31, BCAS2, BCAT1, BCR, BDH1, BDH2, BICD1, BID, BIRC6, BLM, BLMH, BLVRB, BMP2K, BMPR2, BMS1, BNIP1, BOLA2, BOP1, BPHL, BPNT2, BRAT1, BROX, BSCL2, BST1, BTAF1, BTF3, BUB1B, BUB3, BZW1, BZW2, C1QBP, C5AR1, C6orf58, CAB39, CADM1, CALD1, CALR, CALU, CAMLG, CAND1, CAND2, CAP1, CAP2, CAPG, CAPS2, CAPZB, CARF, CARM1, CASP4, CAV1, CAV2, CAVIN1, CAVIN2, CBARP, CBR1, CBR3, CBS, CBX1, CBX3, CBX5, CCAR1, CCDC6, CCDC88A, CCN1, CCN6, CCNY, CCPG1, CCS, CCT6A, CD109, CD14, CD151, CD248, CD276, CD2AP, CD302, CD320, CD44, CD47, CD55, CD58, CD59, CD63, CD68, CD81, CD82, CD9, CD99, CDC37, CDC42, CDC42BPB, CDC42EP3, CDC5L, CDC73, CDCP1, CDH11, CDIPT, CDK1, CDK12, CDK13, CDK14, CDK18, CDK2, CDK3, CDK4, CDK5, CDK6, CDS2, CDSN, CDV3, CECR2, CEMIP2, CENPU, CEPT1, CERS2, CERS5, CHD3, CHD4, CHD5, CHD8, CHIC2, CHL1, CHMP5, CHP1, CIAO1, CIAO2B, CIP2A, CIRBP, CISD2, CKAP4, CKAP5, CLCC1, CLDN1, CLIC1, CLIC4, CLINT1, CLIP1, CLIP2, CLMP, CLPB, CLPP, CMC1, CMC2, CNBP, CNDP2, CNN1, CNN2, CNN3, CNNM3, CNNM4, CNOT1, CNOT7, CNOT9, CNPY2, COASY, COG1, COG2, COG3, COG5, COG6, COG7, COG8, COMT, COPA, COPB1, COPB2, COPE, COPG1, COPG2, COPS4, COPS5, COPS6, COPS7A, COPS7B, COPS8, COPZ1, COPZ2, CORIN, CORO6, COTL1, COX11, COX5A, COX5B, COX6C, CPNE1, CPNE3, CPNE4, CPNE7, CPNE8, CPSF1, CPSF2, CPSF3, CPSF6, CPSF7, CPT1A, CPT2, CRADD, CRIP2, CRK, CRKL, CRTAP, CRY1, CRYAB, CSDE1, CSE1L, CSF1, CSK, CSMD2, CSN2, CSN3, CSNK2B, CSPG4, CSRP1, CSRP2, CSTF2, CSTF3, CTBP1, CTBP2, CTIF, CTR9, CTSA, CTSG, CUL1, CUL2, CUL3, CUL4A, CUL4B, CUL5, CUTA, CXCL12, CYB5B, CYCS, DAB2, DAD1, DAG1, DAPK3, DBNL, DCAF7, DCAKD, DCD, DCK, DCN, DCPS, DCTD, DCTN1, DCTN2, DCTN3, DCTN4, DCTN5, DCUN1D5, DCXR, DDAH1, DDAH2, DDB1, DDOST, DDR2, DDX1, DDX17, DDX18, DDX20, DDX21, DDX24, DDX27, DDX39A, DDX39B, DDX3X, DDX3Y, DDX42, DDX5, DDX50, DDX52, DDX54, DDX6, DECR1, DECR2, DEFA1, DEGS1, DEK, DENR, DERA, DERL1, DERL2, DGAT1, DGKA, DHCR7, DHDDS, DHFR, DHRS4, DHRS7, DHRSX, DHX15, DHX16, DHX29, DHX30, DHX36, DHX37, DHX38, DHX57, DHX9, DIDO1, DIMT1, DIS3, DLD, DMD, DMXL1, DNM1L, DNM2, DNMBP, DNMT1, DNPEP, DNPH1, DOCK1, DOCK5, DOCK7, DOCK9, DOK1, DOLK, DPM1, DPP3, DPP9, DRG1, DRG2, DSC1, DSG1, DSG4, DTD1, DTNA, DTX3L, DUS3L, DUT, DYSF, EBP, ECE1, ECH1, ECI2, ECPAS, EDC3, EDC4, EDF1, EDIL3, EDRF1, EEA1, EEF1A1, EEF1B2, EEF1D, EEF1G, EEF2, EFEMP2, EFHD2, EFNA5, EFNB1, EFNB2, EFR3A, EGFR, EGR4, EHD1, EHD2, EHD3, EHD4, EHMT2, EI24, EIF1, EIF1B, EIF2A, EIF3A, EIF3B, EIF3C, EIF3D, EIF3E, EIF3F, EIF3G, EIF3H, EIF3I, EIF3J, EIF3K, EIF3L, EIF3M, ELAVL1, ELMO2, ELOB, ELOC, ELP1, ELP2, EMC2, EMD, EMG1, EMP3, ENAH, ENPP1, EPDR1, EPHA2, EPHA4, EPHA5, EPHB1, EPHB2, EPHB3, EPHB4, EPHB6, EPN1, EPN2, EPN3, EPPK1, EPS15, EPS8, ERAP1, ERAP2, ERBB2, ERG28, ERH, ERO1A, ERP29, ERP44, ERVMER34-1, ESYT1, ESYT2, ETFA, ETFB, ETHE1, EVC, EVC2, EWSR1, EXOC1, EXOC2, EXOC3, EXOC4, EXOC5, EXOC6, EXOC7, EXOC8, EXOG, EXTL2, FABP5, FADS1, FADS2, FAF1, FAF2, FAHD1, FAM234A, FAM3C, FARP1, FAS, FASTKD4, FAT4, FBLN1, FBN1, FBN2, FBXL2, FBXO7, FCHO2, FDPS, FEN1, FER, FGF2, FGFR1, FGFR3, FGR, FHL1, FHL2, FHOD1, FIBP, FIS1, FKBP2, FKBP3, FKBP4, FKBP5, FKBP7, FKBP8, FKBP9, FLII, FLNA, FLNB, FLNC, FLOT1, FLOT2, FLRT2, FLRT3, FLT3, FMN2, FMR1, FN1, FN3K, FOXF1, FOXN1, FRMD6, FRMD8, FRYL, FSCN1, FSHR, FTO, FUBP1, FUBP3, FUS, FXR1, FXR2, FYCO1, FYN, FZD1, FZD2, FZD6, FZD7, G3BP1, G3BP2, G6PD, GAK, GALK1, GALM, GAMT, GANAB, GAR1, GAS1, GAS6, GATB, GATD1, GATD3, GBF1, GBP1, GBP2, GBP3, GCAT, GCDH, GCN1, GET4, GFM1, GFPT1, GFPT2, GFRA1, GGA1, GGCT, GGH, GGT1, GGT5, GGT7, GHDC, GIGYF2, GIPC1, GIT2, GLIPR2, GLOD4, GLRX3, GLTP, GMFB, GMPPA, GMPPB, GNA11, GNA12, GNA13, GNAI1, GNAI2, GNAI3, GNAQ, GNAS, GNB1L, GNL1, GNL3, GNPAT, GNPNAT1, GNS, GOLT1B, GOPC, GOSR2, GPAA1, GPAT3, GPAT4, GPC1, GPC6, GPD2, GPM6B, GPNMB, GPSM1, GPT, GPX1, GPX4, GPX7, GPX8, GRB2, GREM1, GRHPR, GRIK1, GRK5, GRPR, GRSF1, GRWD1, GSDMA, GSDMD, GSDME, GSK3B, GSPT2, GSTK1, GSTM1, GSTM2, GSTM3, GSTM4, GSTM5, GSTO1, GSTP1, GSTT2, GTF2I, GTPBP4, GUCY2D, GUCY2F, GULP1, GYS1, H1-0, H1-10, H2AX, H2AZ1, HACD2, HACD3, HACD4, HACL2, HADHA, HADHB, HAT1, HAX1, HBB, HBD, HBS1L, HCCS, HCFC1, HDAC1, HDAC2, HDAC6, HDGF, HEBP1, HEBP2, HEG1, HERC4, HEXA, HEXB, HFE, HGS, HINT1, HIP1, HIP1R, HK1, HK2, HK3, HLA-F, HM13, HMGA1, HMGB1, HMGB2, HMGB3, HMGCL, HMOX1, HMOX2, HNRNPC, HNRNPD, HNRNPF, HNRNPK, HNRNPL, HNRNPM, HNRNPR, HNRNPU, HOOK3, HPRT1, HSD17B10, HSDL1, HSDL2, HSPA5, HSPA8, HSPA9, HSPB1, HSPB6, HTR5A, HTRA1, HTRA2, HTT, HUWE1, HVCN1, HYAL2, HYI, HYOU1, IAH1, ICAM1, ICAM5, ICMT, IDE, IDH3A, IDH3B, IDI1, IFIT5, IFT27, IGF1R, IGF2, IGF2R, IGFBP4, IGSF8, IKBIP, IKBKB, IL1R1, IL24, IL4R, ILF2, ILF3, ILK, IMMT, IMPA1, INF2, INSR, INSRR, INTS10, INTS11, INTS5, INTS7, INTS9, IPO11, IPO4, IPO5, IPO7, IPO8, IPO9, IQCE, IRF3, IRF9, IRGQ, ISG15, ISOC1, ISOC2, IST1, ITCH, ITM2C, ITPA, ITPKA, ITPR1, ITPR2, ITPR3, ITPRID2, IVD, IVNS1ABP, JAG1, JAK1, JAM2, JAM3, JMY, JPT1, KANK2, KCMF1, KCTD3, KCTD5, KCTD9, KDELR3, KDM5B, KDSR, KEAP1, KHSRP, KIF15, KIF23, KIF2A, KIF5B, KIF5C, KIFBP, KIT, KLC1, KLC2, KNG1, KNTC1, KPLCE, KPNB1, KPRP, KTN1, KYAT3, LACTB, LAMA2, LAMB1, LAMB2, LAMC1, LAMP1, LAMP2, LAMTOR1, LARGE1, LARP1, LARP4, LASP1, LAYN, LBR, LCAT, LCN1, LDHA, LDHB, LDHC, LDLR, LEMD3, LEPR, LETM1, LGMN, LIMA1, LIMS1, LIN7A, LIN7C, LIX1L, LMAN1, LMAN2, LMF2, LMNA, LMNB1, LMNB2, LMO7, LONP2, LPAR1, LPIN3, LPP, LPXN, LRBA, LRCH3, LRFN4, LRP1, LRP10, LRP1B, LRP5, LRP6, LSAMP, LSG1, LSM12, LSM2, LSM3, LSM5, LTBP1, LTN1, LTV1, LUZP1, LYN, LZIC, MACF1, MAEA, MAGOHB, MAGT1, MAMSTR, MANF, MAP1A, MAP1B, MAP1S, MAP2, MAP3K20, MAP4, MAPKAP1, MAT2B, MATR3, MBNL1, MBOAT7, MCAM, MCCC1, MCCC2, MCM2, MCM3, MCM4, MCM5, MCM6, MCM7, MCTS1, MECR, MED1, MED23, MED24, MEGF9, MESD, MFF, MFGE8, MFN2, MGAT1, MGAT2, MGLL, MGMT, MGRN1, MGST1, MGST3, MIA3, MIB1, MICA, MICOS13, MICU1, MICU2, MIF, MINK1, MITD1, MLEC, MLST8, MMAB, MMGT1, MMP14, MMP2, MMP24, MMS19, MOGS, MON2, MOV10, MOXD1, MPRIP, MPZL1, MRC2, MRE11, MRS2, MRTO4, MSH2, MSH6, MSMO1, MSRB2, MT-ATP6, MT-CO1, MT-CO2, MT-CYB, MT1H, MTA2, MTAP, MTCH1, MTCH2, MTDH, MTG1, MTMR1, MTMR6, MTOR, MTPN, MTX1, MTX2, MVP, MX1, MXRA5, MXRA8, MYADM, MYD88, MYG1, MYH10, MYH11, MYH14, MYH3, MYH4, MYH7, MYH7B, MYH8, MYH9, MYL6, MYL6B, MYL9, MYLK, MYLK3, MYO10, MYO1A, MYO1B, MYO1C, MYO1E, MYO1F, MYO3A, MYO5A, MYO5B, MYO5C, MYO6, MYO9B, MYOF, MYPN, NAA10, NAA15, NAA16, NAA25, NAA50, NACA, NAGA, NAGK, NAGS, NAMPT, NASP, NAT10, NAT8, NBAS, NCAM1, NCAM2, NCBP1, NCDN, NCEH1, NCK1, NCKAP1, NCLN, NDRG1, NDRG3, NDRG4, NECTIN1, NECTIN2, NECTIN3, NEDD4, NEDD8, NEFL, NEFM, NEGR1, NEK2, NEK6, NEK7, NEK9, NELFB, NEO1, NEURL1, NEXN, NF1, NFASC, NIBAN1, NID2, NIN, NIT1, NIT2, NLGN1, NLGN2, NME1, NME2, NMT1, NNMT, NOC2L, NOC3L, NOL11, NOL9, NOLC1, NOMO1, NOMO2, NONO, NOP16, NOP2, NOP56, NOP58, NPC1, NPDC1, NPLOC4, NPM1, NPM3, NPR2, NPR3, NPTN, NQO1, NQO2, NR3C1, NRBP1, NRCAM, NRDC, NRM, NRP1, NRP2, NRSN2, NSDHL, NSF, NSUN2, NT5C, NT5C3A, NTM, NTMT1, NTNG1, NUBP2, NUCB1, NUCB2, NUDC, NUDT16L1, NUDT21, NUDT3, NUDT5, NUMA1, NUP37, NUP62, NUP85, NUP88, NUP93, NUP98, NUTF2, NXF1, NXN, OAS1, OAS2, OAT, OGA, OGDHL, OGFR, OGT, OLA1, OPA1, ORC3, ORC4, ORC5, OSBP, OSGEP, OSMR, OSTC, OSTF1, OTUB1, OVCA2, OXA1L, OXSR1, P3H1, P3H3, P3H4, P4HA1, P4HA2, P4HB, PA2G4, PABPC1, PABPC4, PABPC5, PABPN1, PAF1, PAFAH1B1, PAK2, PAK4, PALLD, PALM2AKAP2, PAM16, PANK4, PANX1, PARK7, PARL, PARP1, PARP4, PARP9, PARVA, PAWR, PAX1, PBK, PBRM1, PCBP1, PCBP2, PCCA, PCCB, PCDH9, PCGF5, PCID2, PCM1, PCNA, PCNP, PCNT, PDCD11, PDCD4, PDCD5, PDCD6, PDE12, PDE5A, PDE8B, PDIA3, PDIA4, PDIA5, PDIA6, PDP1, PDPR, PDS5A, PDS5B, PDXK, PEA15, PEAK1, PEAR1, PEBP1, PECR, PEF1, PELO, PELP1, PEPD, PEX14, PEX16, PEX5, PEX6, PFDN1, PFDN2, PFDN5, PGAM1, PGAM5, PGK1, PGM1, PGM2, PGM3, PGP, PGPEP1, PHB1, PHB2, PHGDH, PI4KA, PIGK, PIGO, PIGS, PIGT, PIGU, PIK3R2, PIN1, PIP, PISD, PKD2, PKP1, PLA2R1, PLAUR, PLCB3, PLCD1, PLCG1, PLD3, PLEC, PLIN3, PLOD1, PLOD2, PLOD3, PLP2, PLPBP, PLPP3, PLS1, PLS3, PML, PMM1, PMM2, PMPCB, PMVK, PNKP, PNMA2, PNPO, PNPT1, POLR1C, POLR2A, POLR2B, POLR3A, POLR3B, PON2, POTEE, POTEF, POTEJ, PPCS, PPIA, PPIB, PPIC, PPIF, PPIH, PPM1F, PPM1G, PPME1, PPOX, PPP1CA, PPP1CB, PPP1R12A, PPP1R3A, PPP2R1A, PPP4C, PPP4R1, PPP5C, PPP6R3, PRAF2, PRDX1, PRDX2, PRDX3, PRDX4, PRDX5, PRDX6, PREB, PREP, PRG4, PRKAG2, PRKDC, PRKRA, PRMT1, PROCR, PRPF19, PRPS2, PRRC1, PRRX1, PSIP1, PSMD1, PSMD2, PSMD3, PSMD4, PSMD5, PSMD6, PSMD8, PSMD9, PSME1, PSME2, PSME3, PSME4, PSMF1, PSMG1, PSPC1, PTBP1, PTBP2, PTCD2, PTCD3, PTGES2, PTGR1, PTH2, PTK2, PTK7, PTMA, PTPA, PTPN2, PTPRA, PTPRB, PTPRD, PTPRE, PTPRF, PTPRG, PTPRJ, PTPRK, PTPRM, PTPRS, PTPRT, PTTG1, PTX3, PUDP, PUF60, PUM1, PURA, PURB, PVR, PWP1, PWP2, PXDN, PXK, PXMP4, PYCR2, PYGB, PYGL, PYGM, QDPR, QKI, QPCTL, QSOX1, QSOX2, RAB10, RAB12, RAB13, RAB14, RAB18, RAB1A, RAB1B, RAB21, RAB23, RAB29, RAB2A, RAB30, RAB32, RAB34, RAB35, RAB38, RAB3B, RAB3D, RAB43, RAB4A, RAB4B, RAB5A, RAB5B, RAB5C, RAB6A, RAB6C, RAB7A, RAB8A, RAB8B, RAB9A, RABL3, RAC1, RAC2, RAD50, RAF1, RAI14, RALA, RALB, RALY, RALYL, RAN, RAP1A, RAP1B, RAP1GDS1, RAP2B, RAP2C, RASA1, RASA3, RASD1, RB1, RBBP4, RBBP7, RBM10, RBM12, RBM14, RBM25, RBM27, RBM28, RBM3, RBM39, RBM4, RBM43, RBM45, RBMS2, RBMX, RBP1, RBP2, RBX1, RCC1, RCC2, RCL1, RCN1, RCN2, RCN3, RDH11, RDH14, RECK, REEP5, RELL1, REPS1, RER1, RET, RFC3, RFT1, RFTN1, RGMB, RGP1, RGS11, RHEB, RHOA, RHOC, RHOG, RHOT1, RHOT2, RIC8A, RIDA, RIF1, RIGI, RIN1, RINT1, RIPK1, RMDN3, RMND1, RND3, RNF213, RNF5, RO60, ROBO1, ROBO2, ROCK1, ROCK2, ROR1, RP2, RPA2, RPAP1, RPE, RPGRIP1L, RPL14, RPN1, RPN2, RPP30, RRAGA, RRAGC, RRAS, RRAS2, RRBP1, RRM1, RRP12, RRS1, RSF1, RSU1, RTCA, RTN1, RTN3, RTN4, S100A6, S100P, S1PR1, S1PR2, S1PR3, SACS, SAE1, SAFB, SAFB2, SAMM50, SAR1A, SAR1B, SARNP, SATB2, SBDS, SBF1, SCAF8, SCARF2, SCD5, SCFD1, SCFD2, SCN2A, SCN2B, SCN4B, SCO1, SCO2, SCP2, SCPEP1, SCRIB, SCRN1, SCYL1, SDC1, SDC2, SDC4, SDK1, SEC13, SEC62, SEC63, SELENOF, SELENOK, SELENON, SEMG1, SENP6, SEPTIN7, SEPTIN8, SEPTIN9, SERPINE1, SET, SETX, SF3A1, SF3A3, SF3B1, SF3B2, SF3B3, SF3B4, SFPQ, SFRP1, SFXN1, SFXN3, SGCB, SGCD, SGCE, SGO2, SGPL1, SGTA, SHC1, SIPA1, SIRPA, SIRT3, SIX1, SKIC2, SKIC3, SKIC8, SKP1, SLC14A1, SLC1A4, SLC25A10, SLC30A1, SLC30A6, SLC30A7, SLC31A1, SLC31A2, SLC35C1, SLC44A1, SLC44A2, SLC52A2, SLFN5, SLIRP, SLK, SLPI, SMAD3, SMC1A, SMC2, SMC3, SMC4, SMG1, SMG7, SMG9, SND1, SNRPA, SNRPD1, SNRPD2, SNRPD3, SNTB1, SNTB2, SNW1, SNX1, SNX12, SNX17, SNX18, SNX2, SNX27, SNX3, SNX5, SNX6, SNX8, SNX9, SOAT1, SON, SORBS3, SPAG1, SPAG9, SPART, SPC24, SPCS2, SPCS3, SPECC1, SPECC1L, SPEG, SPNS1, SPPL2A, SPPL2B, SPRY4, SPTA1, SPTAN1, SPTBN1, SRC, SRCAP, SRGAP2, SRP14, SRP19, SRP54, SRP68, SRP72, SRPK1, SRPRA, SRPRB, SRR, SRRM2, SRRT, SRSF1, SRSF2, SRSF3, SRSF4, SRSF5, SRSF6, SRSF7, SRSF9, SSBP1, SSH1, SSRP1, STAG1, STAM, STAM2, STAT1, STAT2, STAT3, STAT6, STIM1, STIP1, STK10, STK24, STK26, STK38, STK39, STMN1, STOM, STRAP, STRN, STRN3, STT3A, STT3B, STUB1, STX10, STX12, STX16, STX18, STX4, STX7, STX8, SUGT1, SUMO1, SUN2, SUPT20H, SUPT5H, SURF4, SUSD2, SUSD5, SV2A, SVIL, SYAP1, SYF2, SYK, SYMPK, SYNC, SYNE1, SYNE2, SYNE3, SYNJ1, SYNJ2, SYNPO, SYPL1, TACC2, TAF15, TAOK1, TAOK3, TAP1, TAP2, TAPBP, TBCA, TBCB, TBCD, TBCE, TBK1, TBL2, TBL3, TCF25, TCHH, TECR, TELO2, TENM3, TENM4, TERT, TEX10, TF, TFAM, TFB2M, TFCP2, TFG, TFRC, TGM1, TGM2, TGM3, THADA, THOC2, THOC6, THOP1, THSD4, THY1, TIA1, TIAL1, TIGAR, TIMM44, TIMM50, TIMP1, TIPRL, TJP2, TKT, TLK1, TLN1, TLN2, TLR2, TMCO1, TMED1, TMED2, TMED4, TMED5, TMED7, TMED9, TMEM67, TMF1, TMLHE, TMOD3, TMTC3, TMUB1, TMX1, TMX2, TMX3, TMX4, TNPO1, TNPO2, TNPO3, TNS2, TOM1, TOMM20, TOMM22, TOMM34, TOMM40, TOMM7, TOP1, TOP2A, TOP2B, TOR1A, TPBG, TPCN1, TPD52L2, TPM1, TPM2, TPM3, TPM4, TPP1, TPP2, TPR, TPRKB, TPST1, TPT1, TRA2A, TRA2B, TRAM1, TRAM2, TRAP1, TRHDE, TRIM28, TRIM4, TRIO, TRIOBP, TRIP10, TRIP12, TRIP6, TRMT61A, TRPA1, TRPM4, TRPV2, TRRAP, TSFM, TSN, TSNAX, TSR1, TTI1, TTYH3, TUFM, TWF1, TWF2, TXLNA, TXNIP, TXNL1, TXNRD1, TYRO3, TYRP1, U2AF1, U2AF2, U2SURP, UACA, UAP1, UBA1, UBA3, UBA5, UBA6, UBA7, UBAC2, UBE2I, UBE2K, UBE2M, UBE2N, UBE2O, UBE3C, UBE4A, UBE4B, UBR1, UBR3, UBR4, UBR5, UBTD1, UBXN1, UBXN4, UBXN6, UCHL1, UCHL3, UFD1, UFL1, UFM1, UFSP2, UGDH, UPF1, UPP1, UQCR10, UQCRB, UQCRC1, UQCRC2, UQCRQ, URB2, USE1, USO1, USP9X, UTP20, UXS1, VAMP2, VAMP3, VAMP5, VAMP7, VAPA, VAPB, VASN, VASP, VAT1, VAV2, VBP1, VCAM1, VDAC1, VDAC2, VDAC3, VPS16, VPS18, VPS25, VPS26C, VPS28, VPS29, VPS35, VPS39, VPS45, VPS4A, VPS4B, VPS51, VPS52, VPS53, VPS8, VSIG8, VSIR, VTA1, VTI1B, WASF2, WASF3, WASL, WDFY1, WDR1, WDR11, WDR18, WDR26, WDR3, WDR36, WDR44, WDR45B, WDR6, WDR75, WDR77, WDR82, WDR87, WFS1, WLS, WNK1, WNK3, WNT16, WNT5A, WNT5B, XAB2, XPO1, XPO4, XPO5, XPO6, XPO7, XPOT, XRCC1, XRCC5, XRCC6, XRN1, XRN2, YAP1, YBX3, YIF1A, YIF1B, YIPF3, YIPF4, YIPF5, YKT6, YLPM1, ZC3H4, ZFHX2, ZMPSTE24, ZNFX1, ZPR1, ZW10, ZYX, ZZEF1
Column: pone.0159824.s019.xlsx-ProteinGroups-Unnamed_4
Caption: We applied the resulting workflow (**S5**)  Proteins identified in the different MS analyses of different donors.Included are a protein description, the Uniprot accession string, the Uniprot accession number, the numbers of peptides identified and the posterior error probabilities (PEP) provided by MaxQuant used as an identification quality indicator, similar to a score value. Razor and unique peptides and LFQ intensity values are also shown. Column A (Only identified by site), Column B (Reverse), Column C (Contaminant) are categorical classifications by MaxQuant used to filter proteins out. Five independent experiments were performed to determine the total proteome of DPSCs grown under the two different conditions, whereas three independent experiments were performed to determine the cell surface proteomes of the DPSCs cultured in standard or basic expansion medium, respectively.(XLSX)  Click here for additional data file

Paper: PMC4973913
